Source: Rummagene, which extracts columns of genes from supplementary tables. Genes are given as human symbols even where the study used another organism, and not in the table's order.

Genes (154): ADGRL2, APOL2, APP, ATAD1, ATP5MG, ATXN10, AUP1, BAG3, BICD2, CAMLG, CCDC47, CD276, CD99, CDC50A, CEPT1, CERS2, CISD2, CLCC1, CLGN, CLPTM1, CNIH4, CSNK1A1, CXADR, DAG1, DCBLD2, DHRS7, DRAM1, DSG2, ECE1, EFNB1, EIF3E, EMC1, EMC10, EMC2, EMC3, EMC4, EMC7, EMC8, EPS15, ESYT1, FAM114A2, FDFT1, GGT7, GNPAT, GOLGA5, GPHRA, GSTK1, GYS1, HACL2, HLA-A, IDH3B, ITGA2, ITGA4, ITGA5, ITGA6, ITGAV, ITGB1, ITGB5, ITM2C, KIAA0319L, LAMTOR1, LAMTOR3, LNPEP, LRRC8A, LRRC8C, MAVS, MLEC, MMGT1, MPZL1, MT-CO2, MTCH2, MTX2, MXRA7, NDC1, NDUFV1, NECTIN1, NECTIN2, NECTIN3, NSDHL, OCLN, OR2T1, PCID2, PCNP, PLD3, PPP1CA, PRAF2, PREB, PSEN1, PSMA4, RAB10, RAB1B, RAB7A, RCN2, RDH11, SACM1L, SCAMP1, SCAMP3, SCARB1, SEC11A, SEC22B, SEC62, SIGMAR1, SLC12A2, SLC16A1, SLC1A5, SLC25A1, SLC2A1, SLC30A7, SLC38A1, SLC38A2, SLC38A3, SLC3A2, SLC4A7, SLC6A15, SLC7A11, SLC7A5, SPCS1, SPCS2, SQSTM1, SRPRA, SRPRB, STBD1, STEAP3, STIM1, STK26, STXBP5, TEX264, TM9SF2, TM9SF3, TM9SF4, TMED5, TMEM106B, TMEM109, TMEM165, TMEM9, TMPO, TMT1A, TMX1, TMX3, TOR1AIP1, TOR1AIP2, TPD52L2, UBA52, UBE2G2, UBE2J1, UBXN4, VAMP7, VAPA, VAPB, VPS33B, VTI1B, WDR20, YKT6, ZMPSTE24
Column: 41419_2020_2979_MOESM4_ESM.docx-0-Gene_name
Caption: Sipplementary table 3

Paper: PMC7498585
